Paper: PMC6461472
Source: Rummagene, which extracts columns of genes from supplementary tables. Genes are given as human symbols even where the study used another organism, and not in the table's order.

Column: v1.xml-Table_1-Access_Number
Genes (12): TSG101 CHMP1B CHMP2B VPS4B RPS27A CHMP2A VPS37D VTA1 CLN5 MVB12A CHMP1A CHMP4B

Column: v1.xml-Table_2-Access_Number
Genes (9): SLC2A5 SLC12A1 SLC38A10 AQP2 RHCG SCN2B VDAC1 ABCB1 RPS27A
